Source: Rummagene, which extracts columns of genes from supplementary tables. Genes are given as human symbols even where the study used another organism, and not in the table's order.

Genes (8): ATG16L1 CARD9 FUT2 IL6 NLRP12 NOD2 SLC39A8 TNFSF15
Column: KGMI_13_1949096.nxml--Gene_symbol
Caption: to environmental factors, have been shown to influence the gut microbiome composition and diversity61 (**Table 2**)  Influence of IBD-associated genes on the microbial compositionNOD2ATG16L1FUT2SLC39A8CARD9NLRP12TNFSF15BANK1, EFR3B, IL1R2, POMCIL611 functional genetic variants in genes: NOD2, CARD9, ATG16L1, IRGM and FUT2

Paper: PMC8320851
